Gene lists read by software from the paper's tables and supplementary files (Rummagene). Names were converted to human gene symbols, whatever the organism studied; row order is not kept.

Genes (10): ARL4D BDNF COMT GRIK3 HECW1 JUND NFE2L2 POU6F2 PRKX SEMA5B
Column: fnins-16-932384.nxml--Gene
Caption: of which have previously been linked to DS or other neurodevelopmental phenotypes in DS (**Table 3**)  Genes that are differentially expressed (DEX) in common across all four datasets: Olmos-Serrano et al. (2016); Palmer et al. (2021), and Klein et al. (2022), and the current scRNA-seq dataset generated for this studyGRIK3NFE2L2SEMA5BPOU6F2HECW1BDNFARL4DJUNDCOMTPRKX

Paper: PMC9504873
